Gene lists read by software from the paper's tables and supplementary files (Rummagene). Names were converted to human gene symbols, whatever the organism studied; row order is not kept.

Genes (2026): A4GALT, AADAT, AASDH, AASS, ABCA1, ABCA10, ABCA2, ABCA6, ABCA8, ABCA9, ABCD3, ABCD4, ABHD12, ABHD15, ABI3BP, ABL2, ACAD11, ACADL, ACBD4, ACCS, ACER3, ACKR1, ACKR2, ACKR3, ACP6, ACSS3, ACTR5, ADAM10, ADAM15, ADAM17, ADAMTS14, ADAMTSL2, ADAMTSL4, ADAMTSL5, ADAT2, ADCY3, ADD1, ADD3, ADGRD1, ADGRG6, ADHFE1, ADIPOR2, ADIRF, ADM5, ADO, ADRA1D, AFAP1L1, AFAP1L2, AFG2A, AFG2B, AGAP5, AGO3, AGPAT1, AHCTF1, AHNAK, AHR, AIP, AKAP19, AKAP8, AKAP9, ALDH1A1, ALDH3B1, ALG14, ALG5, ALG6, ALKBH1, ALKBH2, ALKBH3, ALLC, AMMECR1L, AMOTL2, ANAPC10, ANAPC2, ANAPC4, ANAPC5, ANGEL1, ANGEL2, ANGPTL5, ANGPTL7, ANKAR, ANKRD10, ANKRD13B, ANKRD13C, ANKRD26, ANKRD30B, ANKRD33, ANKRD36, ANKRD50, ANKRD65, ANKUB1, ANP32D, ANXA2R, APBB2, APBB3, APOD, APOL3, APPBP2, ARB2A, ARFIP1, ARFRP1, ARGLU1, ARHGAP10, ARHGAP12, ARHGAP15, ARHGAP19, ARHGAP24, ARHGAP31, ARHGAP39, ARHGAP42, ARHGDIA, ARHGEF10, ARHGEF16, ARHGEF2, ARHGEF26, ARHGEF28, ARHGEF37, ARHGEF40, ARID1A, ARID3C, ARID4A, ARID4B, ARL10, ARL13B, ARL2, ARL6IP6, ARL8A, ARNT, ARSG, ARSI, ARSK, ARVCF, ASAP3, ASCC1, ASH1L, ASPA, ASTE1, ASXL1, ATAD2B, ATAD3C, ATF7, ATG2B, ATG7, ATM, ATOH8, ATP9B, ATXN2, ATXN3, ATXN7, ATXN7L1, AURKB, AUTS2, AVPI1, B4GALT4, BACE2, BACH2, BAZ2A, BBS10, BBS2, BBS4, BBS7, BBS9, BCAR3, BCAT2, BCKDHB, BCL2, BCL7C, BCLAF1, BCS1L, BDKRB2, BEST1, BICC1, BICD1, BICRA, BICRAL, BIN3, BIRC2, BIRC6, BIRC7, BLOC1S1, BLTP1, BMP1, BMP2K, BMP3, BMP8B, BMPR1B, BNC2, BOD1L1, BORCS5, BORCS6, BPGM, BPTF, BRD10, BRD3, BROX, BRWD1, BTAF1, BTBD19, BTBD8, BTNL2, BUD13, C11orf24, C12orf56, C17orf67, C18orf54, C19orf44, C1QL1, C1R, C1RL, C1S, C1orf198, C1orf50, C21orf140, C2orf68, C8orf33, C8orf58, C8orf82, C9orf85, CAB39L, CACNA2D4, CACTIN, CACUL1, CAD, CADM4, CALCOCO2, CALHM2, CALHM5, CAPN10, CAPN7, CAPNS1, CAPRIN2, CAPS, CARD10, CARF, CARHSP1, CASC3, CASKIN2, CASP2, CASTOR1, CAVIN1, CAVIN3, CBFB, CBLB, CBR3, CBS, CC2D1B, CCDC14, CCDC149, CCDC152, CCDC171, CCDC174, CCDC191, CCDC3, CCDC51, CCDC66, CCDC71, CCDC82, CCDC9, CCDC93, CCDC97, CCL13, CCL26, CCNT1, CCNT2, CD59, CD74, CD81, CD9, CDADC1, CDAN1, CDC14B, CDC16, CDC42EP1, CDC42SE1, CDH19, CDH6, CDH7, CDK13, CDK2AP2, CDK5RAP1, CDK9, CDKAL1, CDKN1B, CDKN1C, CDO1, CEACAM19, CEBPD, CELF2, CEMIP2, CENPC, CENPO, CEP112, CEP120, CEP131, CEP152, CEP162, CEP164, CEP192, CEP290, CEP44, CEP57L1, CEP83, CEP85, CEP85L, CEP89, CEP95, CEP97, CERS2, CFAP44, CFAP69, CFD, CFH, CHD6, CHEK2, CHL1, CHML, CHPT1, CHST12, CHST14, CHST3, CHUK, CIITA, CIZ1, CLCC1, CLCF1, CLCN2, CLCN6, CLDN1, CLDN19, CLDN20, CLEC1A, CLEC3B, CLEC5A, CLIP4, CLK1, CLMN, CLN5, CMTM3, CMTM5, CNGA1, CNKSR3, CNN3, CNNM3, CNOT2, CNOT8, CNP, CNPY4, CNTF, CNTLN, CNTN4, CNTRL, COBLL1, COL16A1, COL21A1, COL28A1, COL5A3, COL8A2, COL9A3, COMMD2, COMT, COPZ2, COQ8B, COX19, CPLANE1, CPNE1, CPNE2, CPNE3, CPSF6, CREBRF, CREBZF, CRTC2, CRTC3, CRYZL1, CSAD, CSGALNACT2, CSNK1E, CSNK1G3, CST1, CTDSP1, CTDSP2, CTDSPL, CTDSPL2, CTF1, CTNNA1, CTNNAL1, CTNNB1, CTNS, CTSF, CTTNBP2NL, CUBN, CUEDC2, CWC22, CWF19L2, CYB5R2, CYBRD1, CYP19A1, CYP1B1, CYP20A1, CYP27A1, CYP27C1, CYP2U1, CYP2W1, CYP4B1, CYP4V2, CYP4X1, CYP4Z1, CYTH3, DAB1, DACT1, DAD1, DAG1, DCAF16, DCAF17, DCDC2C, DCLK3, DCLRE1C, DCN, DCST2, DCUN1D3, DCUN1D4, DDAH2, DDIT4, DDX10, DDX17, DDX27, DDX31, DDX42, DDX50, DDX51, DDX55, DENND6A, DEPDC1B, DEPDC7, DEPP1, DERA, DET1, DHFR2, DHH, DHRS12, DHRS3, DHX15, DHX38, DHX58, DHX8, DICER1, DIP2A, DIS3, DIS3L2, DISC1, DISP1, DKK2, DLEU7, DMTF1, DMXL1, DNAJB12, DNAJB14, DNAJC10, DNAJC13, DNAJC17, DNLZ, DOCK1, DOCK5, DOCK7, DOCK9, DONSON, DPH6, DPY19L4, DRAXIN, DSE, DTD1, DTWD1, DTX4, DUSP12, DUSP15, DVL2, DVL3, DYNC2H1, DYNC2I2, DYNLRB1, DZIP1L, E2F5, EAPP, EBF1, EBF2, EBF3, EBLN2, ECD, ECE1, ECRG4, EEFSEC, EEIG1, EFHC1, EFS, EGFL8, EGFLAM, EGFR, EGR2, EHBP1, EIF1, EIF2B4, EIF4ENIF1, ELMO1, ELMOD2, EMILIN3, EML3, ENDOD1, ENKD1, ENPP6, ENTHD1, ENTPD2, EP400, EPB41L2, EPB41L4B, EPC1, EPC2, ERBB2, ERBB3, ERCC3, ERCC5, ERCC6L2, ERF, ERICH1, ERMARD, ESF1, ETV4, EVA1C, EVC, EVC2, EVI5, EXD3, EXOC1, EXOC2, EXOSC10, EXOSC2, EXOSC8, EXOSC9, EXTL1, EYA2, EZH1, FA2H, FADS3, FAHD2B, FAM110D, FAM111A, FAM114A1, FAM120B, FAM124B, FAM13B, FAM162B, FAM178B, FAM180B, FAM193A, FAM193B, FAM20B, FAM227B, FAM234A, FAM24B, FAM53B, FAM76A, FAM76B, FAR1, FAXDC2, FBXL3, FBXL4, FBXL7, FBXO17, FBXO3, FBXO38, FBXO4, FBXW2, FCGRT, FCRLB, FER, FEZ2, FGD4, FGD5, FGF1, FGF18, FGF4, FGF7, FGFBP2, FGFBP3, FGFR1, FGFR1OP2, FGL2, FIBIN, FIGN, FIRRM, FKBP9, FKTN, FLNB, FLRT2, FLT3LG, FLVCR2, FLYWCH1, FMN2, FMNL2, FMNL3, FNBP4, FNTA, FOXC2, FOXD1, FOXD2, FOXD3, FOXE3, FOXJ3, FOXN2, FOXO1, FOXO3, FOXP4, FOXS1, FPGS, FPGT, FRA10AC1, FREM2, FRG1, FRMD1, FRMD3, FRMD4A, FRMD8, FRS2, FRYL, FSBP, FSCN1, FST, FSTL3, FTH1, FTSJ3, FUBP1, FUOM, FUS, FUT8, FXYD1, FYN, FZD1, FZD2, FZD8, GAB1, GABPB2, GAL3ST1, GALC, GALK1, GALK2, GALNT17, GANC, GAPVD1, GAREM1, GAS2, GAS2L3, GAS7, GASK1A, GATAD1, GATM, GDPD5, GEMIN5, GFRA1, GFRA3, GGA3, GIGYF1, GIT1, GJC3, GK5, GLDC, GLDN, GLG1, GLI1, GLT8D1, GLT8D2, GLUL, GMCL1, GNAI2, GNB2, GNG2, GNRH1, GOLGA1, GOLGA6L4, GON4L, GOPC, GPATCH1, GPATCH2, GPC1, GPC6, GPR137B, GPR153, GPR183, GPSM1, GPX3, GRAP2, GRIK3, GRIN3B, GSN, GSTK1, GSTM2, GSX2, GTF2F2, GTF2H2C, GTF2H4, GTF2IRD2, GTF2IRD2B, GTF3C5, GUCA1B, GULP1, GUSB, GVQW3, GXYLT1, GXYLT2, H2AJ, H3-3B, HARS2, HAUS1, HAUS3, HCFC2, HCN1, HDAC7, HEATR5A, HECTD2, HEMK2, HGH1, HGSNAT, HIKESHI, HIP1, HIPK3, HLA-DMA, HLA-DOA, HMG20B, HMGB1, HMGXB3, HMGXB4, HNRNPA1, HNRNPA1L2, HNRNPA2B1, HNRNPA3, HNRNPDL, HOXA6, HOXC4, HOXC5, HOXC6, HOXC9, HP1BP3, HPS3, HPS5, HRH1, HRNR, HSD17B3, HSPA12A, HSPB2, HSPG2, HUS1, HYKK, ICE2, IFFO1, IFI16, IFI35, IFITM1, IFITM3, IFNA5, IFNAR2, IFNGR2, IFRD1, IFT52, IFT56, IGF2, IGFBP4, IGFBP6, IGSF11, IKBKB, IKZF5, IL16, IL17B, IL34, IL9, ILKAP, IMMP2L, INF2, INO80, INO80D, INPP5E, INSC, INSR, INTS10, INTS15, INTS3, INTS4, INTS9, INTU, INVS, IP6K2, IPO8, IQGAP2, ISLR, ITCH, ITFG2, ITGA6, ITGB1BP1, ITGB4, ITGB8, ITPKC, ITPR3, ITPRID2, JAKMIP2, JAM2, JAM3, JDP2, JMJD4, JOSD2, KANK4, KANSL1L, KANSL2, KANSL3, KAT2A, KAT2B, KAT6A, KAT8, KATNBL1, KCNG3, KCNK12, KCNK5, KCNMB4, KCTD11, KCTD12, KCTD3, KCTD9, KDM4E, KDM5A, KDSR, KHDC4, KHDRBS3, KHNYN, KIAA1328, KIAA1755, KIF13B, KIF16B, KIF19, KIFC3, KIN, KLF15, KLF2, KLF6, KLF7, KLF9, KLHDC1, KLHL20, KLHL28, KLHL29, KLLN, KLRG2, KMT2E, KRAS, KRCC1, KRTCAP2, KSR1, KXD1, KYAT3, L1TD1, L3MBTL3, LAMA2, LAMA3, LAMA4, LAMB1, LAMP1, LAPTM4A, LATS1, LATS2, LCAT, LCN6, LCNL1, LCOR, LCORL, LCTL, LDLRAD2, LDLRAD3, LENG8, LEPR, LGALS1, LGI2, LGI4, LHCGR, LHFPL6, LHPP, LIFR, LIPC, LMAN2L, LMBR1L, LMBRD1, LMF1, LMO7, LMTK1, LONRF1, LPIN1, LRAT, LRCH3, LRCH4, LRIG2, LRIT3, LRP6, LRRC1, LRRC42, LRRC4C, LRRC70, LRRC75B, LRRC8B, LRRC8C, LRRCC1, LRRN4CL, LRRTM4, LSMEM2, LTBP3, LTBP4, LTN1, LTV1, LUC7L2, LURAP1, LY6G5B, LYPD6, LYRM9, LYST, LZTR1, MACIR, MAF, MAML1, MAN1B1, MAN2A2, MAN2C1, MAP1LC3B2, MAP3K11, MAP3K2, MAP3K3, MAP3K4, MAP3K6, MAP3K8, MAP4K5, MAPK7, MAPK8IP1, MAPKAPK5, MARCHF1, MARVELD1, MATN2, MATN3, MAU2, MBD2, MBD4, MBNL2, MBOAT1, MBOAT2, MCM3AP, MCM9, MCMBP, MDC1, MDK, MDM4, MDN1, MDP1, MED15, MED17, MED22, MED30, MEGF9, MEOX2, MET, METAP1D, METRNL, METTL17, METTL3, MFAP5, MFSD12, MGAM2, MGAT3, MIA, MICA, MICAL1, MICAL3, MICALL2, MIDEAS, MIF4GD, MIIP, MINDY1, MINDY2, MITD1, MKLN1, MKS1, MLH3, MLIP, MMP15, MMS19, MOB1B, MOCS1, MON2, MORC3, MOSMO, MPDZ, MPHOSPH8, MPRIP, MPZ, MRAS, MRI1, MRPL43, MRPS6, MS4A4E, MSL1, MSL2, MSTO1, MTA2, MTAP, MTHFR, MTHFSD, MTMR3, MTO1, MTR, MTSS1, MTX3, MUS81, MUTYH, MVB12B, MXRA8, MYCN, MYMK, MYO15B, MYO1C, MYO1E, MYO9A, MYOC, MYSM1, N4BP2L2, NAA25, NAALADL2, NAB1, NAB2, NASP, NAV3, NBN, NCBP3, NCKAP5L, NCMAP, NCOA1, NCOR2, NDOR1, NDRG1, NDST4, NEDD1, NEDD9, NEGR1, NEK1, NEK3, NEK9, NES, NEURL1B, NFATC1, NFATC3, NFKBIA, NGDN, NGF, NGFR, NIBAN2, NID2, NIM1K, NIPBL, NIT2, NKAIN3, NKD1, NKTR, NLRP14, NOD1, NOG, NOL11, NOL8, NOS1, NPFFR1, NPHP3, NPR2, NPRL3, NR1H3, NR2F1, NR2F2, NR3C1, NR4A1, NR4A2, NRBP2, NRDE2, NRF1, NRIP2, NRM, NRN1, NRP2, NRXN1, NT5C, NT5DC2, NTHL1, NTNG1, NUDT12, NUDT16, NUDT3, NUMB, NUMBL, NUP107, NUP133, NUP153, NUP160, NUP205, NUP54, NUP85, OAF, OGA, OGFR, OGFRL1, OGG1, OLFML2A, OLFML2B, OMD, OR10AD1, OR11L1, OR14C36, OR1E1, OR1L8, OR2AT4, OR2C1, OR2K2, OR2T8, OR2W3, OR51B4, OR51B6, OR52B6, OR52N2, OR52N4, OR56B1, OR5K2, OR6B2, OR6B3, ORC3, ORC5, OSBPL5, OSBPL9, OSGIN2, OSR2, OTUD6B, OXR1, P3H1, PACS2, PAK2, PAK4, PALS2, PAN3, PAPLN, PARD3B, PARL, PARP16, PAXBP1, PAXX, PBRM1, PCARE, PCBP2, PCBP4, PCIF1, PCTP, PCYOX1L, PDC, PDCD6IP, PDE6C, PDE8A, PDGFRL, PDLIM4, PDRG1, PDS5B, PDZD2, PDZRN4, PEAK1, PEAR1, PEDS1, PELI2, PER1, PES1, PEX1, PFKL, PGGT1B, PHACTR4, PHC2, PHC3, PHF10, PHF12, PHF19, PHF2, PHF3, PHIP, PHLDA1, PHLDA3, PHLDB1, PHYHD1, PHYKPL, PI16, PI4KB, PIAS1, PIAS3, PIBF1, PIEZO2, PIGG, PIGL, PIGO, PIGU, PIK3C3, PIK3CA, PIK3IP1, PIK3R1, PIK3R4, PIKFYVE, PINX1, PIWIL4, PKDCC, PKN2, PLA2G2A, PLAAT3, PLAC9, PLAG1, PLAT, PLCD1, PLCE1, PLD2, PLEC, PLEKHA2, PLEKHA4, PLEKHA7, PLEKHA8, PLEKHF1, PLEKHG2, PLEKHG3, PLEKHG7, PLEKHH2, PLK2, PLLP, PLOD3, PLSCR3, PLSCR4, PLXDC1, PLXDC2, PLXND1, PMP2, PMP22, POC5, PODN, PODNL1, POFUT2, POGK, POGLUT1, POGZ, POLDIP3, POLG, POLG2, POLI, POLK, POLR2F, POLR2G, POLR3C, POLR3G, POT1, POU2F1, POU3F1, POU4F3, PPCDC, PPFIBP2, PPIE, PPIL4, PPIP5K2, PPM1F, PPOX, PPP1R1C, PPP1R9A, PPP2R2A, PPP4R2, PPT2, PPWD1, PRDM15, PRDM16, PRDM4, PRDM5, PRELID3A, PRICKLE1, PRIMA1, PRIMPOL, PRKCA, PRKD1, PRKD3, PRMT2, PRMT5, PRODH, PROS1, PROSER2, PRP4K, PRPF3, PRPF40A, PRPSAP1, PRR3, PRRG4, PRX, PSMB1, PSMF1, PTAR1, PTCH1, PTCH2, PTCHD4, PTEN, PTGDR, PTGDS, PTGFR, PTPDC1, PTPN12, PTPN13, PTPN21, PTPN23, PTPN9, PTPRJ, PTPRS, PTPRU, PUF60, PWP2, PXN, PYROXD2, QKI, QSER1, QTMAN, R3HCC1L, RAB1B, RAB28, RAB34, RAB3IL1, RAB8B, RAD52, RAD54B, RAD54L2, RADIL, RAI14, RALBP1, RALGAPA1, RAMP2, RAP1GDS1, RAPGEF6, RARRES1, RARS2, RASA1, RASA2, RASA3, RASAL2, RASGEF1A, RASGEF1C, RASGRF2, RASSF1, RASSF4, RASSF8, RBIS, RBL1, RBL2, RBM11, RBM12B, RBM22, RBM25, RBM26, RBM28, RBM33, RBM39, RBM42, RBM43, RBM45, RBM5, RBMS2, RBMS3, RBMXL1, RBPJ, RCAN1, RDH10, REELD1, RELA, RELCH, RELN, REM1, REST, RFNG, RFT1, RFTN1, RFTN2, RFX3, RFX8, RFXAP, RGCC, RGL1, RGS1, RGS6, RHAG, RHBDF1, RHEBL1, RHOA, RHOBTB3, RHOC, RHOJ, RICTOR, RIF1, RIGI, RIMKLB, RIOK1, RMDN1, RNASE4, RNF103, RNF13, RNF130, RNF169, RNF25, RNF5, RNPC3, RNPEP, RO60, ROBO3, RPAIN, RPP30, RRP15, RRP9, RSRC2, RTKN, RTTN, RUNX1T1, RUNX2, RWDD3, RXRB, RXRG, S100A10, S100A6, S100B, SAAL1, SAMD4B, SAMHD1, SAP25, SAP30BP, SAP30L, SART1, SAV1, SBF2, SBSPON, SCAF11, SCAF8, SCAMP3, SCARA5, SCARF2, SCCPDH, SCN7A, SCN9A, SCRIB, SCRN1, SCUBE1, SCYL3, SDCBP, SDCCAG8, SDK2, SEC11A, SEC14L5, SEC16B, SEC22A, SEC22C, SEC24B, SEC63, SECISBP2, SECISBP2L, SELENOS, SEMA4C, SEMA5A, SEMA5B, SEMA6D, SENP5, SENP6, SENP7, SEPSECS, SEPTIN10, SERPINB9, SERPINF1, SERPING1, SESN3, SESTD1, SETD4, SETDB1, SETDB2, SF1, SF3A1, SF3A2, SF3B1, SFPQ, SFRP4, SFRP5, SFSWAP, SGCB, SGCE, SGMS1, SH3BP2, SH3BP5, SH3D19, SH3PXD2A, SH3TC2, SHC4, SHH, SHISA3, SHISA6, SHOX2, SHPK, SHPRH, SHROOM3, SIAH1, SIDT2, SIN3B, SIPA1, SIPA1L2, SIRT1, SKIC8, SKIDA1, SLC10A7, SLC12A4, SLC15A3, SLC16A12, SLC16A4, SLC16A8, SLC1A7, SLC22A3, SLC23A2, SLC24A4, SLC25A10, SLC25A17, SLC25A28, SLC25A36, SLC25A40, SLC25A48, SLC27A1, SLC27A6, SLC29A3, SLC2A1, SLC30A7, SLC35A1, SLC35B3, SLC35D2, SLC35F1, SLC36A2, SLC39A13, SLC44A2, SLC66A2, SLC66A3, SLC6A20, SLC71A2, SLC75A1, SLC7A2, SLC9A3, SLFN11, SLFN12, SLIT2, SLITRK5, SLTM, SMAD2, SMAD4, SMAD5, SMARCAL1, SMARCD2, SMARCE1, SMC3, SMC5, SMCO3, SMIM19, SMIM5, SMIM7, SMN1, SMO, SMURF1, SNCA, SNED1, SNRNP40, SNRPB2, SNTG2, SNUPN, SNX13, SNX24, SNX6, SNX7, SOAT2, SOCS4, SON, SORBS3, SORCS1, SORCS2, SOX10, SOX13, SOX17, SOX5, SOX8, SP1, SPAG9, SPARC, SPATA13, SPATA6, SPEF2, SPEN, SPHK1, SPICE1, SPIDR, SPIRE1, SPMIP5, SPRED2, SPRY2, SPTAN1, SPTBN1, SPTBN5, SRBD1, SREBF2, SREK1, SRGAP1, SRM, SRRM1, SRRM2, SRSF11, SRSF3, SRSF5, SS18, SSBP2, SSH1, SSPN, ST3GAL4, ST6GALNAC2, STAG1, STAMBP, STARD13, STARD3, STARD9, STAT2, STEAP4, STING1, STK11IP, STK3, STK32A, STK38, STX16, STX2, STX5, STX6, STX7, STXBP4, SUDS3, SUFU, SUN1, SUN2, SUPT3H, SVBP, SVIP, SWAP70, SYDE1, SYNE3, SYT10, SZT2, TAB1, TAB2, TACC1, TACR1, TADA1, TAF1C, TAF1D, TAFA5, TAMALIN, TAMM41, TANC1, TANGO6, TAOK1, TARDBP, TAS2R10, TAS2R19, TAS2R20, TAS2R31, TAS2R5, TAX1BP3, TBC1D10A, TBC1D17, TBC1D23, TBC1D2B, TBC1D32, TBC1D9B, TBCB, TBCCD1, TBCEL, TBX18, TCF12, TCP11L1, TDRD3, TEAD1, TEFM, TENM3, TENT2, TERF1, TET1, TET2, TEX261, TGDS, TGFBR2, TGIF2, THADA, THAP12, THAP3, THAP6, THAP8, THBS3, THBS4, THNSL2, THSD1, THSD7A, THSD7B, TIGD6, TIMP2, TINF2, TIPARP, TJAP1, TJP1, TJP2, TK2, TLDC2, TLE1, TLE2, TM2D1, TMCO6, TMED10, TMEM107, TMEM109, TMEM117, TMEM128, TMEM132B, TMEM161B, TMEM168, TMEM179B, TMEM18, TMEM192, TMEM215, TMEM218, TMEM222, TMEM256, TMEM258, TMEM259, TMEM260, TMEM35B, TMEM39A, TMEM50B, TMEM62, TMEM8B, TMEM98, TMOD2, TMPRSS5, TMSB10, TMX3, TNFRSF1A, TNRC6B, TNRC6C, TNS2, TNS3, TNXB, TOGARAM1, TOM1L2, TOP3B, TOX, TP53I13, TP53I3, TPCN2, TPK1, TPRA1, TRAF1, TRAPPC10, TRAPPC11, TRDMT1, TRIB2, TRIM4, TRIM45, TRIM52, TRIM8, TRIO, TRIOBP, TRIP6, TRMT1, TRMT10B, TRMT11, TRMT13, TRMT44, TRNAU1AP, TRPC1, TRPV1, TRPV3, TSC22D4, TSEN2, TSHZ3, TSKU, TSPAN11, TSPAN14, TSPAN15, TSPAN31, TSPAN4, TTC13, TTC14, TTC17, TTC21B, TTC27, TTC28, TTC32, TTC5, TTF1, TTLL3, TTLL4, TTLL9, TTYH2, TUBGCP3, TULP3, TUT1, TUT4, TXNL4B, TXNRD3, TYK2, TYW1, U2SURP, UACA, UBAP2, UBE2E2, UBE2E3, UBOX5, UBR2, UBXN2A, UFL1, UGGT2, UHRF2, UNC50, UNK, USP16, USP25, USP40, USP44, USP46, USP53, USP6NL, USP8, USPL1, UST, UTP20, UTP6, UTRN, UVSSA, UXS1, VAMP3, VAMP4, VENTX, VGLL3, VGLL4, VIM, VIRMA, VIT, VMAC, VPS13B, VPS13C, VPS26A, VPS28, VPS52, VPS54, VWA1, WARS2, WASF2, WASHC4, WBP11, WBP1L, WDR11, WDR19, WDR25, WDR35, WDR70, WDR75, WDR81, WDR86, WIPI1, WNT2B, WNT6, WRN, WSB1, WTIP, WWC2, XAB2, XKR4, XPC, XPNPEP3, XPO1, XRCC3, XRN1, YIPF4, YJU2B, YLPM1, YTHDC1, YTHDC2, ZBED5, ZBED6, ZBED8, ZBTB1, ZBTB14, ZBTB25, ZBTB37, ZBTB44, ZBTB48, ZBTB7C, ZBTB8A, ZC2HC1A, ZC3H10, ZC3H11A, ZC3H12C, ZC3H4, ZC3H6, ZC3HAV1L, ZCCHC24, ZCCHC4, ZCCHC8, ZDHHC1, ZDHHC17, ZDHHC3, ZDHHC6, ZDHHC8, ZEB2, ZFAND5, ZFC3H1, ZFHX4, ZFP28, ZFP62, ZFP90, ZFYVE26, ZHX2, ZKSCAN3, ZKSCAN7, ZKSCAN8, ZMAT5, ZMYM1, ZMYM2, ZMYM5, ZNF136, ZNF14, ZNF169, ZNF17, ZNF175, ZNF177, ZNF18, ZNF205, ZNF214, ZNF22, ZNF234, ZNF236, ZNF251, ZNF26, ZNF263, ZNF276, ZNF280D, ZNF300, ZNF311, ZNF322, ZNF324B, ZNF326, ZNF333, ZNF34, ZNF343, ZNF345, ZNF347, ZNF354C, ZNF383, ZNF397, ZNF436, ZNF442, ZNF445, ZNF446, ZNF462, ZNF471, ZNF484, ZNF491, ZNF496, ZNF500, ZNF507, ZNF512, ZNF514, ZNF516, ZNF526, ZNF527, ZNF529, ZNF532, ZNF536, ZNF558, ZNF559, ZNF564, ZNF565, ZNF571, ZNF572, ZNF575, ZNF585A, ZNF592, ZNF596, ZNF599, ZNF611, ZNF616, ZNF621, ZNF624, ZNF627, ZNF638, ZNF644, ZNF649, ZNF662, ZNF665, ZNF678, ZNF691, ZNF699, ZNF7, ZNF70, ZNF701, ZNF706, ZNF708, ZNF717, ZNF718, ZNF736, ZNF777, ZNF780A, ZNF783, ZNF790, ZNF791, ZNF799, ZNF808, ZNF83, ZNF84, ZNF841, ZNF845, ZNF880, ZNF891, ZNHIT6, ZRANB2, ZSCAN12, ZSCAN23, ZSCAN30, ZSWIM6, ZXDC, ZZZ3
Column: 41467_2020_20087_MOESM11_ESM.xlsx-Supplementary_Data_8B-FinucaneSEG_Nerve_Tibial
Caption: S-LDSC. We determined that the non-coding annotations retained the bulk of the overall signals (**8**)  Supplementary Dataset 8

Paper: PMC7721881 (part 48 of 81)
